Paper: PMC8718409
Gene lists read by software from the paper's tables and supplementary files (Rummagene). Names were converted to human gene symbols, whatever the organism studied; row order is not kept.

Column: Table_1.xlsx-TGF-β_genes-TGF-β_genes
Caption: Figure 4D . Correlations between the risk score and immune checkpoints are shown in **Supplementary Table 5**  Correlations between the risk score and immune checkpoints  Click here for additional data file
Genes (213): NCOR2 ACVR1B AMH SP1 F11R THBS1 LTBP4 TGFBR3 SMAD2 COL1A2 COMP BMP8B INHBC BMP8A USP9Y MAP2K1 PPP1CA PPP1CC CDK8 EIF3I THBS2 APPL2 THBS3 ARRB2 NCOR1 INHBB FKBP1A CHRD FSTL1 CBL GDF2 CITED1 MAPK3 CCNT1 DUSP22 DUSP15 BMP2 CDK9 XPO1 ITGB5 BMP4 PPP2CA AMHR2 TGIF2 ITGB6 BMPR1B ATP1B4 INHBA TGFBR3L APC ID1 TGFBRAP1 JUNB NRROS JUN DCN HIPK2 PRKCZ UBC CCNT2 CER1 PARD3 RPS27A CLDN5 FOXH1 CDKN2B SKI WFIKKN2 CDH1 TGFB2 GDF7 TFDP1 WDR7 HPGD USP9X ACVR2A BMP5 PPP2R1B E2F4 STRAP SERPINE1 CHRDL1 MTMR4 FUT8 TAB1 IFNG LTBP1 GCNT2 CITED2 TGFBR1 ROCK2 UBB GDF6 SRC MEN1 UBE2D3 LPXN RPS6KB1 FSTL3 TRIM33 ACVR1 WWTR1 ADAM9 FERMT2 KLF10 INHBE FURIN MAPK1 CCNC NSA2 ID4 RBL2 RHOA BAMBI USP15 MSTN ROCK1 NLK MAP3K7 COL3A1 ACVRL1 E2F5 RNF111 CGN BMPR2 GDF9 RBX1 STUB1 CUL1 ZFYVE9 NEDD4L ENG GDF5 TFDP2 TP53 SMAD4 PPM1A BMP7 GDF15 ITGB8 SMAD7 PARP1 FNTA GREM2 CREB1 PARD6A ACVR1C UBA52 BMP6 PXN THBS4 FOS BMPR1A FST PML SKIL PPP1CB NEDD8 ZFYVE16 PMEPA1 PPP1R15A SMAD5 SMAD6 EP300 TAB3 DRAP1 TWSG1 SMURF1 NODAL CREBBP SMAD1 SIRT1 ZYX LEFTY2 RPS6KB2 TGFB1 TAB2 CCNK APPL1 LTBP3 PITX2 UCHL5 UBE2M SMAD9 TGFBR2 MYC PPP2R1A ARHGEF18 FSHB TGFB3 TGIF1 ZMIZ1 RBL1 SNW1 LTBP2 SKP1 SMAD3 SMURF2 LRRC32 ACVR2B PPP2CB TNF CDH5 GDF10 UBE2D1 PTPRK BMP10 LEFTY1 ID3 ID2 PTK2 NOG HDAC1
